Gene lists read by software from the paper's tables and supplementary files (Rummagene). Names were converted to human gene symbols, whatever the organism studied; row order is not kept.

Genes (9): DDIT3, EDEM1, GAPDH, P4HB, PDK1, PFKP, PPP1R15A, SOX2, XBP1
Column: szad089_suppl_supplementary_tables_s1-s2.docx-1-Gene

Paper: PMC10940837
